Paper: PMC9348619
Source: Rummagene, which extracts columns of genes from supplementary tables. Genes are given as human symbols even where the study used another organism, and not in the table's order.

Column: evac108.nxml--Gene
Caption: and expression profiles. These data were condensed in our representation but are elaborated in **table 1**  Wnt Genes Associated with Multiple CRE Expression or Selection ProfilesADGRA2AXIN2CDH2CDH3CER1CSNK2A1CTBP2FAM53BFZD1FZD5FZD6FZD7GNAQJADE1LATS1LATS2PSMA4PSMD11PSMD14STK4TLE3TLE4WNT2WNT5AWNT8B
Genes (25): ADGRA2, AXIN2, CDH2, CDH3, CER1, CSNK2A1, CTBP2, FAM53B, FZD1, FZD5, FZD6, FZD7, GNAQ, JADE1, LATS1, LATS2, PSMA4, PSMD11, PSMD14, STK4, TLE3, TLE4, WNT2, WNT5A, WNT8B
